Paper: PMC11783831
Source: Rummagene, which extracts columns of genes from supplementary tables. Genes are given as human symbols even where the study used another organism, and not in the table's order.

Column: 10020_2025_1085_MOESM1_ESM.docx-0-Target
Genes (6): CD33 CD47 CD70 CTLA4 IL3RA PTPRC
